Gene lists read by software from the paper's tables and supplementary files (Rummagene). Names were converted to human gene symbols, whatever the organism studied; row order is not kept.

Genes (13): PPP2R2D, TUBGCP2, EBF3, STK32C, DPYSL4, JAKMIP3, FRG2B, RNH1, TCERG1L, UTF1, MGMT, MKI67, NKX6-2
Column: supp_gkv024_nar-03005-x-2014-File010.pdf-92-CTBP2
Caption: SUPPLEMENTARY DATA

Genes (15): MUC5B, GATD1, INS-IGF2, CD81, TRPM5, BRSK2, MOB2, IRF7, CDHR5, TNNT3, TOLLIP, MUC6, MUC2, DEAF1, MRPL23
Column: supp_gkv024_nar-03005-x-2014-File010.pdf-93-IRF7
Caption: SUPPLEMENTARY DATA

Genes (25): PIK3C2A, CTR9, IRAG1, RIC3, SAAL1, TRIM21, RRAS2, CYP2R1, LGR4, OR52M1, OR51S1, DKK3, SWAP70, TUB, DENND2B, EIF4G2, CYB5R2, PAX6, NCR3LG1, TRIM68, PHLDA2, CARS1, C11orf42, STK33, SOX6
Column: supp_gkv024_nar-03005-x-2014-File010.pdf-94-KCNQ1OT1
Caption: SUPPLEMENTARY DATA

Genes (25): CHST1, CELF1, CD5, ELF5, MYBPC3, OR4A16, CNTF, LDLRAD3, FOLH1, CSTF3, SLC43A1, OR9Q2, FNBP4, ABTB2, SSRP1, PSMC3, SLC39A13, F2, PGA5, RAG2, OR5B3, OR4B1, PRG3, PHF21A, CREB3L1
Column: supp_gkv024_nar-03005-x-2014-File010.pdf-95-NCRNA00294
Caption: SUPPLEMENTARY DATA

Genes (22): HNRNPUL2, SCGB1A1, SYT7, EEF1G, MYRF, AHNAK, TUT1, MACROD1, SLC22A24, FTH1, RAB3IL1, COX8A, TAF6L, TMEM223, TMEM179B, RCOR2, TMEM258, STX5, VWCE, FADS3, PLAAT2, TMEM216
Column: supp_gkv024_nar-03005-x-2014-File010.pdf-96-VWCE
Caption: SUPPLEMENTARY DATA

Genes (27): RHOD, RAB1B, BATF2, SF1, LTBP3, RASGRP2, CTSF, SIPA1, ANKRD13D, SLC29A2, PTPRCAP, RAD9A, PCNX3, CABP2, MAP4K2, RBM14, RPS6KA4, PC, CORO1B, CCDC87, NPAS4, CLCF1, EFEMP2, NRXN2, BRMS1, SPTBN2, BAD
Column: supp_gkv024_nar-03005-x-2014-File010.pdf-97-MACROD1
Caption: SUPPLEMENTARY DATA

Genes (12): ANO1, C11orf24, FGF4, FGF3, GAL, MRGPRD, PPP6R3, CCND1, KMT5B, GSTP1, NDUFS8, SHANK2
Column: supp_gkv024_nar-03005-x-2014-File010.pdf-98-GSTP1
Caption: SUPPLEMENTARY DATA

Genes (21): MAP6, KRTAP5-10, TENM4, LRRC32, PDE2A, P2RY6, DLG2, ME3, KRTAP5-7, RELT, DHCR7, NOX4, CCDC82, KRTAP5-11, THAP12, NEU3, GDPD5, RNF121, ARRB1, CLPB, SHANK2
Column: supp_gkv024_nar-03005-x-2014-File010.pdf-99-SHANK2
Caption: SUPPLEMENTARY DATA

Genes (24): CLMP, NTM, DLAT, SCN3B, GRAMD1B, C11orf65, DSCAML1, ZBTB16, ARHGAP20, NINJ2, NPAT, CACNA2D4, SORL1, NNMT, ADIPOR2, SC5D, OPCML, CRTAM, ZW10, FXYD6, PRMT8, TBCEL, BCL9L, ARHGAP32
Column: supp_gkv024_nar-03005-x-2014-File010.pdf-100-TMEM133
Caption: SUPPLEMENTARY DATA

Genes (23): DUSP16, PLCZ1, C12orf57, CD163, OLR1, VWF, ANO2, KLRD1, DYRK4, TNFRSF1A, PRMT8, M6PR, PRB2, PRB1, PZP, GNB3, PRR4, SPSB2, PLEKHG6, SLCO1A2, ZNF384, CREBL2, CDCA3
Column: supp_gkv024_nar-03005-x-2014-File010.pdf-101-PRMT8
Caption: SUPPLEMENTARY DATA

Genes (24): AQP2, SINHCAF, LMBR1L, NELL2, KRT75, GXYLT1, FGD4, SCN8A, KRT73, SLC11A2, FAM186B, FIGNL2, AQP5, FAM186A, C2CD5, RAPGEF3, DNAI7, CAPRIN2, KRT6A, KRT80, BICD1, BIN2, FAIM2, VDR
Column: supp_gkv024_nar-03005-x-2014-File010.pdf-102-RECQL
Caption: SUPPLEMENTARY DATA

Genes (26): KRT76, NXPH4, ATF7, CPM, ITGB7, KRT73, B4GALNT1, SPRYD3, SMARCC2, ITGA7, RAB21, PTPRB, NPFF, KRT4, ESPL1, DCD, TBK1, PTPRR, EIF4B, SOAT2, PPM1H, ZBTB39, BAZ2A, RASSF3, KRT3, KRT2
Column: supp_gkv024_nar-03005-x-2014-File010.pdf-103-KRT73
Caption: SUPPLEMENTARY DATA

Genes (22): UBE2N, WASHC3, PPP1R12A, POC1B, CCDC59, ANKS1B, CAPS2, KCNC2, IKBIP, CEP290, RASSF9, SLC41A2, SYT1, FGD6, NDUFA12, NEDD1, NFYB, SLC5A8, E2F7, CSRP2, GNPTAB, SLC6A15
Column: supp_gkv024_nar-03005-x-2014-File010.pdf-104-TBC1D15
Caption: SUPPLEMENTARY DATA

Genes (23): RFX4, NUAK1, SART3, CORO1C, PWP1, TRPV4, PHETA1, RBM19, GLTP, RPH3A, ATXN2, SLC8B1, ALKBH2, DDX54, GIT2, MED13L, HECTD4, CUX2, TMEM263, HVCN1, SSH1, FOXN4, RASAL1
Column: supp_gkv024_nar-03005-x-2014-File010.pdf-105-NUAK1
Caption: SUPPLEMENTARY DATA

Genes (23): CLIP1, GCN1, VPS37B, CIT, ZCCHC8, KDM2B, TMEM233, C12orf43, ATP6V0A2, PITPNM2, CDK2AP1, HCAR2, RHOF, OASL, KSR2, DIABLO, HPD, PLA2G1B, RAB35, MPHOSPH9, RSRC2, NOS1, RILPL1
Column: supp_gkv024_nar-03005-x-2014-File010.pdf-106-TESC
Caption: SUPPLEMENTARY DATA

Genes (14): ADGRD1, MMP17, SCARB1, NCOR2, PUS1, DDX51, TMEM132D, GALNT9, PIWIL1, RFLNA, FBRSL1, SLC15A4, SFSWAP, UBC
Column: supp_gkv024_nar-03005-x-2014-File010.pdf-107-DNAH10
Caption: SUPPLEMENTARY DATA

Genes (25): RXFP2, USPL1, SHISA2, C1QTNF9, CSNK1A1L, TPTE2, MPHOSPH8, N4BP2L1, ELF1, SKA3, MTIF3, GJA3, ZDHHC20, ZNF605, TUBA3C, ANKLE2, SLC7A1, C1QTNF9B, MAB21L1, IL17D, POSTN, N4BP2L2, PSPC1, MIPEP, CHFR
Column: supp_gkv024_nar-03005-x-2014-File010.pdf-108-PGAM5
Caption: SUPPLEMENTARY DATA

Genes (24): STK24, LRTM3, POGLUT2, IRS2, COL4A1, FGF14, CARS2, F7, DOCK9, SUCLA2, RBM26, VPS36, SPACA7, RAB20, OBI1, ARGLU1, CAB39L, UGGT2, FARP1, HTR2A, GGACT, DIS3, EBPL, CNMD
Column: supp_gkv024_nar-03005-x-2014-File010.pdf-109-NUFIP1
Caption: SUPPLEMENTARY DATA

Genes (22): ZNF219, GAS6, SALL2, CHD8, METTL3, MYH7, RASA3, ADCY4, POTEG, TTC5, POTEM, OR4N2, DCAF11, MYH6, CPNE6, HECTD1, CBLN3, EDDM3A, GZMH, RNASE8, OR4K2, CARMIL3
Column: supp_gkv024_nar-03005-x-2014-File010.pdf-110-ATP4B
Caption: SUPPLEMENTARY DATA

Genes (20): MIS18BP1, ARMH4, FRMD6, PRPF39, PYGL, SAV1, TOMM20L, SOS2, MAPK1IP1L, STYX, POLE2, DLGAP5, TRIM9, NIN, PPP2R3C, KLHDC2, FBXO33, NEMF, MIA2, NFKBIA
Column: supp_gkv024_nar-03005-x-2014-File010.pdf-111-EGLN3
Caption: SUPPLEMENTARY DATA

Genes (22): ZFYVE26, DHRS7, MAP3K9, ERH, DCAF4, SLC8A3, CDC50B, PLEKHG3, ESR2, DPF3, SPTB, HEATR4, PALS1, PSEN1, ZFP36L1, LTBP2, TRMT5, GPHB5, PIGH, YLPM1, DCAF5, MAX
Column: supp_gkv024_nar-03005-x-2014-File010.pdf-112-C14orf38
Caption: SUPPLEMENTARY DATA

Genes (19): CALM1, RPS6KA5, DIO2, PPP4R3A, VASH1, ANGEL1, NGB, NRDE2, TRIP11, CCDC88C, NRXN3, SLC24A4, MLH3, ITPK1, LGMN, TTC7B, STON2, GALC, FLVCR2
Column: supp_gkv024_nar-03005-x-2014-File010.pdf-113-PROX2
Caption: SUPPLEMENTARY DATA

Genes (21): BDKRB2, TRAF3, ASB2, CDC42BPB, AMN, CKB, BAG5, BCL11B, HSP90AA1, SERPINA10, CCDC85C, DYNC1H1, DDX24, BEGAIN, C14orf132, DLK1, IFI27L2, SYNE3, IFI27, CLMN, XRCC3
Column: supp_gkv024_nar-03005-x-2014-File010.pdf-114-BTBD7
Caption: SUPPLEMENTARY DATA

Genes (9): GPR132, AKT1, NIPA2, BRF1, CRIP2, AHNAK2, TMEM179, NIPA1, C14orf180
Column: supp_gkv024_nar-03005-x-2014-File010.pdf-115-PPP1R13B
Caption: SUPPLEMENTARY DATA

Genes (15): TRPM1, OCA2, SCG5, ATP10A, APBA2, ARHGAP11B, AVEN, MAGEL2, CHRNA7, OTUD7A, MTMR10, MKRN3, ENTREP2, HERC2, KLF13
Column: supp_gkv024_nar-03005-x-2014-File010.pdf-116-MKRN3
Caption: SUPPLEMENTARY DATA

Genes (24): ACTC1, ATP8B4, PLA2G4B, RASGRP1, FAM227B, SRP14, SPTBN5, CDAN1, SLC12A6, ELL3, MEIS2, GJD2, LEO1, GOLGA8B, AQR, PLCB2, SHF, TRPM7, LTK, SPPL2A, RAD51, DUT, HDC, RHOV
Column: supp_gkv024_nar-03005-x-2014-File010.pdf-117-AVEN
Caption: SUPPLEMENTARY DATA

Genes (17): MNS1, VPS13C, LCTL, MEGF11, DENND4A, HERC1, SMAD3, TPM1, SNX22, ALDH1A2, ANKDD1A, GCOM1, MYO5A, CGNL1, MYO1E, IGDCC4, CSNK1G1
Column: supp_gkv024_nar-03005-x-2014-File010.pdf-118-BCL2L10
Caption: SUPPLEMENTARY DATA

Genes (25): GOLGA6D, SMAD3, CALML4, COMMD4, CCDC33, ULK3, PIAS1, CYP11A1, GOLGA6C, UBE2Q2, HIGD2B, LINGO1, MAN2C1, FBXO22, CPLX3, TSPAN3, PEAK1, HCN4, SIN3A, AAGAB, TLE3, ANP32A, KIF23, GRAMD2A, PRMT2IP
Column: supp_gkv024_nar-03005-x-2014-File010.pdf-119-SMAD3
Caption: SUPPLEMENTARY DATA

Genes (17): CPEB1, RCCD1, NTRK3, MFGE8, MAN2A2, CTSH, MESD, VPS33B, ABHD17C, RGMA, SLC28A1, BLM, WDR73, UNC45A, HDGFL3, CRTC3, RASGRF1
Column: supp_gkv024_nar-03005-x-2014-File010.pdf-120-LOC645752
Caption: SUPPLEMENTARY DATA

Genes (20): MEFV, UNKL, CACNA1H, ABCA3, ATP6V0C, WFIKKN1, PCSK6, ADAMTS17, TPSG1, CERS3, IGFALS, BICDL2, RAB11FIP3, IFT140, CIAO3, DNASE1L2, LMF1, TSR3, LUC7L, NOXO1
Column: supp_gkv024_nar-03005-x-2014-File010.pdf-121-LYSMD4
Caption: SUPPLEMENTARY DATA

Genes (19): PPL, GLIS2, CDIP1, NTAN1, CREBBP, PAM16, ZNF500, TNP2, TRAP1, SNX29, MRTFB, SLX4, XYLT1, THUMPD1, CPPED1, NUDT16L1, SOCS1, TXNDC11, ROGDI
Column: supp_gkv024_nar-03005-x-2014-File010.pdf-122-SLX4
Caption: SUPPLEMENTARY DATA

Genes (19): PAGR1, DNAH3, SULT1A2, NSMCE1, XPO6, ZP2, SEZ6L2, GTF3C1, HIRIP3, CDR2, IL21R, CACNG3, TBX6, SBK1, PPP4C, USP31, MAPK3, SULT1A1, POLR3E
Column: supp_gkv024_nar-03005-x-2014-File010.pdf-123-DNAH3
Caption: SUPPLEMENTARY DATA

Genes (25): PYCARD, FBRS, VPS35, ADCY7, FUS, ZNF423, CNGB1, NKD1, PHKG2, AMFR, DRC7, CPNE2, CNEP1R1, LPCAT2, ZNF267, PRSS53, PRR14, KATNB1, ZNF843, SHCBP1, BRD7, KRABD5, HSD3B7, ZNF768, RBL2
Column: supp_gkv024_nar-03005-x-2014-File010.pdf-124-LOC440354_dup2
Caption: SUPPLEMENTARY DATA

Genes (25): SETD6, DDX28, CMTM4, ATP6V0D1, TANGO6, CHTF8, KCTD19, CTRL, PSKH1, CTCF, PHAF1, PSMB10, CDH1, CNOT1, SNTB2, HAS3, CFAP20, ESRP2, RANBP10, TK2, CENPT, ST3GAL2, DPEP2, SLC12A4, ZDHHC1
Column: supp_gkv024_nar-03005-x-2014-File010.pdf-125-CNGB1
Caption: SUPPLEMENTARY DATA

Genes (20): ZNF19, CFDP1, CMTR2, MEAK7, AP1G1, COTL1, PKD1L3, CMIP, CHST5, ZNF23, PLCG2, HYDIN, VAC14, MLKL, C16orf46, CLEC18B, PMFBP1, ATP2C2, SDR42E1, SLC38A8
Column: supp_gkv024_nar-03005-x-2014-File010.pdf-126-ST3GAL2
Caption: SUPPLEMENTARY DATA

Genes (17): KLHDC4, GINS2, MTHFSD, ACSF3, SLC7A5, GALNS, ZNF778, GSE1, FBXO31, MVD, CIBAR2, PIEZO1, ZC3H18, EMC8, CBFA2T3, ANKRD11, ZDHHC7
Column: supp_gkv024_nar-03005-x-2014-File010.pdf-127-ZDHHC7
Caption: SUPPLEMENTARY DATA

Genes (12): PRDM7, ABR, VPS53, SLC43A2, NXN, RPH3AL, FANCA, OR1D5, TAX1BP3, RTN4RL1, RPL13, MC1R
Column: supp_gkv024_nar-03005-x-2014-File010.pdf-128-ANKRD11
Caption: SUPPLEMENTARY DATA

Genes (21): P2RX1, KIAA0753, EIF4A1, SOX15, TNFSF12, CAMKK1, DVL2, SLC25A11, MPDU1, ALOX15, SLC25A35, SENP3, KDM6B, CHRNE, YBX2, ZNF594, MYBBP1A, SMTNL2, P2RX5, PITPNM3, TP53
Column: supp_gkv024_nar-03005-x-2014-File010.pdf-129-P2RX5
Caption: SUPPLEMENTARY DATA

Genes (19): ELAC2, DHRS7C, STX8, GAS7, NCOR1, MYH13, RAI1, GRAP, MYO15A, MFAP4, TBC1D26, SLC5A10, USP43, RCVRN, TRPV2, ALKBH5, PLD6, MYH8, FLII
Column: supp_gkv024_nar-03005-x-2014-File010.pdf-130-STX8
Caption: SUPPLEMENTARY DATA

Genes (11): FAM222B, CORO6, NSRP1, KCNJ12, MYO18A, TMEM11, BLTP2, DHRS13, FLOT2, SLC6A4, LGALS9B
Column: supp_gkv024_nar-03005-x-2014-File010.pdf-131-ALDH3A1
Caption: SUPPLEMENTARY DATA

Genes (23): CDC6, MED1, GJD3, TCAP, RAPGEFL1, RHBDL3, PIP4K2B, RHOT1, SLFN12L, PLXDC1, LRRC37B, SRCIN1, EVI2B, MIEN1, HEATR9, OMG, SYNRG, MYO1D, CCL3, GSDMA, PSMD3, FBXO47, CCT6B
Column: supp_gkv024_nar-03005-x-2014-File010.pdf-132-SLC6A4
Caption: SUPPLEMENTARY DATA

Genes (25): HDAC5, DBF4B, GPATCH8, TOP2A, KCNH4, KRT16, PYY, JUP, GFAP, PLCD3, SPATA32, SLC25A39, TNS4, FAM171A2, SLC4A1, TMEM101, STH, KRTAP4-5, KRT17, BRCA1, DNAJC7, STAT3, ADAM11, PSMC3IP, ATXN7L3
Column: supp_gkv024_nar-03005-x-2014-File010.pdf-133-GJD3
Caption: SUPPLEMENTARY DATA

Genes (17): TRIM37, SPATA20, TEX14, MRPS23, SAMD14, TOM1L1, TOB1, KIF2B, DLX4, SPAG9, TBX2, CDC27, TAC4, TSPOAP1, SRSF1, CA10, WNT3
Column: supp_gkv024_nar-03005-x-2014-File010.pdf-134-ARL17A_dup1
Caption: SUPPLEMENTARY DATA

Genes (16): EFCAB3, KCNJ16, NOL11, SCN4A, HELZ, CACNG5, ABCA5, KCNH6, GNA13, MRC2, NACA2, CSHL1, CACNG4, LRRC37A3, TBX4, TACO1
Column: supp_gkv024_nar-03005-x-2014-File010.pdf-135-TBX2
Caption: SUPPLEMENTARY DATA

Genes (13): SDK2, MGAT5B, GALK1, EXOC7, ITGB4, NAT9, QRICH2, HID1, ATP5PD, TMC6, KIF19, DNAI2, GRIN2C
Column: supp_gkv024_nar-03005-x-2014-File010.pdf-136-LOC100499467
Caption: SUPPLEMENTARY DATA

Genes (16): CSNK1D, CD7, RFNG, EIF4A3, NPTX1, RNF213, RBFOX3, CCDC57, CBX2, LMTK1, ENPP7, SLC38A10, SECTM1, SGSH, ARL16, CHMP6
Column: supp_gkv024_nar-03005-x-2014-File010.pdf-137-DNAH17
Caption: SUPPLEMENTARY DATA

Genes (23): SPIRE1, INO80C, CIDEA, ZNF750, DSC1, SLC35D4, WDR45B, COLEC12, POTEC, AFG3L2, MIMS1, CHMP1B, TPGS2, ZNF24, LPIN2, TTC39C, PPP4R1, PIEZO2, QTGAL, CTAGE1, GNAL, CYBC1, EMILIN2
Column: supp_gkv024_nar-03005-x-2014-File010.pdf-138-SECTM1
Caption: SUPPLEMENTARY DATA

Genes (26): KCNG2, RTTN, MYO5B, PHLPP1, CTDP1, ONECUT3, PIAS2, CTIF, BCL2, TMEM259, TCF3, NARS1, SBNO2, MBD3, MRO, ALPK2, CBLN2, EPG5, ARHGAP45, SMAD7, OR4F17, CCBE1, CCDC68, ZCCHC2, DYM, SLC66A2
Column: supp_gkv024_nar-03005-x-2014-File010.pdf-139-CELF4
Caption: SUPPLEMENTARY DATA

Genes (24): PIP5K1C, DNMT1, OR1M1, TICAM1, GNA11, ZNRF4, QTRT1, PLIN4, TIMM44, ZNF558, ZNF433, DOCK6, MFSD12, LYL1, ZNF564, ZNF709, ZNF763, GNA15, PTPRS, FUT5, SYCE2, SH3GL1, OR7G2, MLLT1
Column: supp_gkv024_nar-03005-x-2014-File010.pdf-140-C19orf35
Caption: SUPPLEMENTARY DATA

Genes (22): C19orf12, IQCN, COMP, OR10H1, CCNE1, ANO8, ZNF99, USE1, BRME1, TSSK6, ZNF208, ZNF43, URI1, ZNF536, ZNF85, ZNF98, AKAP8L, UNC13A, PBX4, ZNF737, PTGER1, ZNF626
Column: supp_gkv024_nar-03005-x-2014-File010.pdf-141-CACNA1A
Caption: SUPPLEMENTARY DATA

Genes (11): ANKRD27, WDR88, PEPD, CEP89, RHPN2, SLC7A10, SLC7A9, DPY19L3, CEBPG, TSHZ3, ZNF507
Column: supp_gkv024_nar-03005-x-2014-File010.pdf-142-DKFZp566F0947
Caption: SUPPLEMENTARY DATA

Genes (21): GPI, SCN1B, CD22, DMKN, FXYD5, PEPD, KCTD15, GAPDHS, PDCD2L, ARHGAP33, APLP1, ZNF302, LGI4, HAMP, POLR2I, FFAR1, TMEM147, GRAMD1A, UBA2, HPN, CLIP3
Column: supp_gkv024_nar-03005-x-2014-File010.pdf-143-PEPD
Caption: SUPPLEMENTARY DATA

Genes (15): ZNF569, ZNF585B, CATSPERG, MAP4K1, YIF1B, DPF1, ZNF570, KCNK6, ECH1, ZNF420, TSLIG3C, ZNF585A, RASGRP4, CAPN12, HNRNPL
Column: supp_gkv024_nar-03005-x-2014-File010.pdf-144-POLR2I
Caption: SUPPLEMENTARY DATA

Genes (27): CLC, HNRNPUL1, PLEKHG2, HIPK4, LTBP4, COQ8B, FBXO27, ZNF780A, PAF1, FBL, CYP2A6, PRX, SERTAD3, FBXO17, SHKBP1, SIRT2, CYP2S1, ZNF780B, TIMM50, MAP3K10, FCGBP, CCDC97, DYRK1B, AKT2, NUMBL, B9D2, ACTMAP
Column: supp_gkv024_nar-03005-x-2014-File010.pdf-145-SIRT2
Caption: SUPPLEMENTARY DATA

Genes (20): CEACAM8, POU2F2, PSG3, CEACAM7, GSK3A, ZNF224, LYPD4, CEACAM4, ATP1A3, GRIK5, ZNF574, ZNF284, RABAC1, PSG8, CEACAM3, CNFN, LIPE, CEACAM6, CEACAM1, B3GNT8
Column: supp_gkv024_nar-03005-x-2014-File010.pdf-146-EXOSC5
Caption: SUPPLEMENTARY DATA

Genes (27): CARD8, KCNJ14, TMEM143, MEIS3, ERCC1, TPRX1, SLC1A5, ERCC2, CABP5, NPAS1, OPA3, CEACAM19, NAPA, NOP53, PPP5C, ZC3H4, SACK1E, BCAM, GRWD1, DMWD, LIG1, ZNF180, SYMPK, ZNF285, VASP, EML2, EHD2
Column: supp_gkv024_nar-03005-x-2014-File010.pdf-147-LOC100379224
Caption: SUPPLEMENTARY DATA

Genes (26): SHANK1, POLD1, FUT1, KCNC3, PLEKHA4, FUZ, ZNF816, BCAT2, PRR12, LRRC4B, IRF3, VRK3, ZNF480, SIGLEC6, ZNF600, LIN7B, SLC6A16, CLEC11A, ADM5, MYBPC2, SPIB, HRC, ZNF611, IL4I1, AKT1S1, GYS1
Column: supp_gkv024_nar-03005-x-2014-File010.pdf-148-MAMSTR
Caption: SUPPLEMENTARY DATA

Genes (26): CNOT3, NLRP5, TMEM150B, NCR1, EPN1, CACNG8, UBE2S, ZNF525, ZNF787, NAT14, LILRB5, LENG9, TTYH1, PPP6R1, CACNG7, LILRB4, NLRP11, NLRP13, PPP1R12C, LENG8, PRKCG, FCAR, SHISA7, LILRB2, GP6, LENG1
Column: supp_gkv024_nar-03005-x-2014-File010.pdf-149-ZNF160
Caption: SUPPLEMENTARY DATA

Genes (19): ZNF135, ZNF324, PDYN, DUXA, ZNF551, ADAM33, ZNF132, ZNF460, ZIM3, TGM3, UBOX5, ZNF814, ZNF444, ZNF497, CHMP2A, SIRPA, ZNF787, DNAAF9, SIRPG
Column: supp_gkv024_nar-03005-x-2014-File010.pdf-150-ZNF787
Caption: SUPPLEMENTARY DATA

Genes (18): ESF1, RRBP1, RALGAPA2, SIGLEC1, PAK5, FLRT3, BFSP1, KIZ, TASP1, PANK2, CST4, OVOL2, PLCB4, CENPB, RIN2, KIF16B, HSPA12B, ADRA1D
Column: supp_gkv024_nar-03005-x-2014-File010.pdf-151-SIGLEC1
Caption: SUPPLEMENTARY DATA

Genes (15): ACSS1, AHCY, NINL, SYNDIG1, CST7, ZNF337, NOL4L, NCOA6, MAPRE1, APMAP, NANP, BPIFA2, SUN5, PIGU, DEFB115
Column: supp_gkv024_nar-03005-x-2014-File010.pdf-152-TMEM90B
Caption: SUPPLEMENTARY DATA

Genes (20): ZSWIM1, ADA, SACK1D, ADIG, TGM2, ZHX3, MYL9, MTCL2, SDC4, DLGAP4, EIF6, AAR2, GTSF1L, TTI1, GHRH, ZNF335, KIAA1755, TRPC4AP, SCAND1, JPH2
Column: supp_gkv024_nar-03005-x-2014-File010.pdf-153-TRPC4AP
Caption: SUPPLEMENTARY DATA

Genes (14): SPATA2, SULF2, GCNT7, ZMYND8, ZNF217, ADNP, ATP9A, NFATC2, BCAS1, RIPOR3, PEDS1-UBE2V1, ZNFX1, KCNB1, STAU1
Column: supp_gkv024_nar-03005-x-2014-File010.pdf-154-ZMYND8
Caption: SUPPLEMENTARY DATA

Genes (16): BMP7, LAMA5, TAF4, SYCP2, ADRM1, LSM14B, APCDD1L, RPS21, MRGBP, SLCO4A1, PMEPA1, CDH4, HRH3, MTG2, OSBPL2, CIMIP1
Column: supp_gkv024_nar-03005-x-2014-File010.pdf-155-GCNT7
Caption: SUPPLEMENTARY DATA

Genes (10): ARFGAP1, BHLHE23, EEF1A2, RGS19, TCEA2, KCNQ2, TNFRSF6B, ZBTB46, YTHDF1, TPTE
Column: supp_gkv024_nar-03005-x-2014-File010.pdf-156-COL9A3
Caption: SUPPLEMENTARY DATA

Genes (21): TCP10L, EPCIP, MORC3, TMPRSS15, ADAMTS5, LTN1, CFAP298, IL10RB, SCAF4, KRTAP19-1, CHAF1B, KRTAP15-1, SETD4, PIGP, NRIP1, CLDN14, RUNX1, KCNE1, BTG3, APP, ERG
Column: supp_gkv024_nar-03005-x-2014-File010.pdf-157-C21orf15
Caption: SUPPLEMENTARY DATA

Genes (17): MCM3AP, TRAPPC10, COL6A1, CFAP410, SPATC1L, CBS, BRWD1, TSPEAR, ITGB2, LCA5L, SLC19A1, PCBP3, POFUT2, FTCD, HSF2BP, MX1, GATD3
Column: supp_gkv024_nar-03005-x-2014-File010.pdf-158-BRWD1
Caption: SUPPLEMENTARY DATA

Genes (15): TRMT2A, BID, OR11H1, POTEH, ZNF280B, GGT5, HDHD5, MAPK1, DGCR2, ARVCF, SUSD2, TXNRD2, MICAL3, DIP2A, DRICH1
Column: supp_gkv024_nar-03005-x-2014-File010.pdf-159-DIP2A
Caption: SUPPLEMENTARY DATA

Genes (25): ENTHD1, SYN3, SNU13, SCUBE1, ASCC2, TOM1, NAGA, L3MBTL2, RHBDD3, PRR14L, NOL12, WBP2NL, DNAL4, C1QTNF6, THOC5, MFNG, ELFN2, DDX17, EMID1, TCF20, IL2RB, APOBEC3C, MYH9, MB, LHFPL7
Column: supp_gkv024_nar-03005-x-2014-File010.pdf-160-ADORA2A
Caption: SUPPLEMENTARY DATA

Genes (22): WNT7B, RTL6, CELSR1, SMC1B, PUDP, ANOS1, MPPED1, FAM9A, MID1, SBF1, SHISAL1, BRD1, PANX2, CERK, IL17REL, MXRA5, PRKX, SULT4A1, NLGN4X, ACR, CLCN4, TUBGCP6
Column: supp_gkv024_nar-03005-x-2014-File010.pdf-161-SCUBE1
Caption: SUPPLEMENTARY DATA

Genes (24): TCEANC, PIR, PRPS2, TXLNG, ARHGAP6, CBLL2, DDX53, ADGRG2, KLHL34, RBBP7, CNKSR2, PHKA2, HCCS, PTCHD1, GPM6B, SMS, SCML2, PHEX, RPS6KA3, AP1S2, RS1, NHS, CTPS2, FRMPD4
Column: supp_gkv024_nar-03005-x-2014-File010.pdf-162-MID1
Caption: SUPPLEMENTARY DATA

Genes (21): FAM47A, TMEM47, PRDX4, BCOR, GK, FAM47B, CFAP47, MAGEB16, DCAF8L1, CASK, MAGEB2, MAGEB3, DIPK2B, EFHC2, PRRG1, MAOB, DDX3X, ATP6AP2, TAB3, DMD, PDK3
Column: supp_gkv024_nar-03005-x-2014-File010.pdf-163-PTCHD1
Caption: SUPPLEMENTARY DATA

Genes (15): ZNF157, SYN1, SSX1, ELK1, ZNF630, SSX3, DIPK2B, SHROOM4, FOXP3, RP2, SSX5, SLC38A5, WDR13, SUV39H1, SLC9A7
Column: supp_gkv024_nar-03005-x-2014-File010.pdf-164-CXorf36
Caption: SUPPLEMENTARY DATA

Genes (14): OPHN1, SPIN2A, LAS1L, PFKFB1, FAM120C, ASB12, SMC1A, XAGE3, ZXDA, WNK3, KDM5C, SSX7, ZC3H12B, EFNB1
Column: supp_gkv024_nar-03005-x-2014-File010.pdf-165-SSX8
Caption: SUPPLEMENTARY DATA

Genes (14): MAGT1, AWAT2, NHSL2, SLC7A3, RAB41, ATRX, PJA1, CXorf65, PDZD11, SNX12, BRWD3, NALF2, CYSLTR1, TEX11
Column: supp_gkv024_nar-03005-x-2014-File010.pdf-166-PJA1
Caption: SUPPLEMENTARY DATA

Genes (16): HDX, GPRASP2, GPRASP3, MORC4, PCDH11X, RPA4, POU3F4, RAB9B, NAP1L3, HMGN5, TAF7L, RAB40AL, KLHL4, RIPPLY1, CYLC1, NXF3
Column: supp_gkv024_nar-03005-x-2014-File010.pdf-167-BRWD3
Caption: SUPPLEMENTARY DATA

Genes (15): RPL39, IL13RA1, PLS3, LAMP2, KIAA1210, TSC22D3, TRPC5, AGTR2, NUP62CL, TENM1, COL4A6, LRCH2, DOCK11, THOC2, APLN
Column: supp_gkv024_nar-03005-x-2014-File010.pdf-168-RBM41
Caption: SUPPLEMENTARY DATA

Genes (19): SPANXN1, UBE2NL, PRRG3, FMR1NB, ELF4, ENOX2, PNMA5, MAP7D3, SASH3, IGSF1, HMGB3, CD99L2, MAGEC1, DUSP9, CCNQ, PHF6, HAUS7, ZFP92, MAGEC2
Column: supp_gkv024_nar-03005-x-2014-File010.pdf-169-APLN
Caption: SUPPLEMENTARY DATA

Genes (16): IDH3G, SHOX, PNCK, GDI1, CTAG2, PDZD4, PPP2R3B, G6PD, IL3RA, FLNA, SLC25A6, L1CAM, TEX28, BCAP31, DHRSX, CRLF2
Column: supp_gkv024_nar-03005-x-2014-File010.pdf-170-DUSP9
Caption: SUPPLEMENTARY DATA

Paper: PMC4330385 (part 2 of 2)
